Paper: PMC10857084
Source: Rummagene, which extracts columns of genes from supplementary tables. Genes are given as human symbols even where the study used another organism, and not in the table's order.

Column: nutrients-16-00389.nxml-Table_1-Gene
Genes (5): GSTM1, GSTP1, HMOX1, IL6, SOD1
